Paper: PMC7119002
Source: Rummagene, which extracts columns of genes from supplementary tables. Genes are given as human symbols even where the study used another organism, and not in the table's order.

Column: 12913_2020_Article_5042.nxml--Group
Caption: demonstrated through calculation of percent difference in burden calculated pairwise between trajectory groups (Table **4**)  Proportional difference in total 10-year costs according to post-surgical weight loss trajectory improvementG1G2G3G4G5G6
Genes (5): BAG6, C6orf47, CLIC1, GPANK1, PRB3
